Paper: PMC9743535
Gene lists read by software from the paper's tables and supplementary files (Rummagene). Names were converted to human gene symbols, whatever the organism studied; row order is not kept.

Column: 40168_2022_1395_MOESM2_ESM.xlsx-S6-Unnamed_7
Genes (89): ADO, AKT1, ANKFY1, ANKRD16, ANKRD55, ANKRD61, ASB3, BARHL1, BCL3, BIRC2, BIRC3, CDKL4, CDKL5, CEBPB, CHEK2, COQ3, CYLD, DLX4, DLX5, DLX6, DTX3L, DUOX2, EFNB2, EHF, ELF2, ELF5, EN2, ERLIN2, FAM120B, FJX1, HUNK, IDI1, LRP12, MAP2K2, MAP3K1, MAPK15, MAST2, MPP7, MSC, NAPSA, NEK3, NFKBIA, NFKBIE, NSF, NUDT9, OSGIN1, OSGIN2, PGC, PIPOX, PLAA, PLCE1, PLCXD1, PPM1B, PPP1R27, PSMA7, PSMD4, PTPN7, PTPRB, PTPRH, PTPRM, PTPRR, RAN, RLIM, RNF111, RNF13, RNF149, RPS6KB2, SERPINA1, SERPINA12, SERPINA3, SERPINA5, SERPINB1, SERPINB11, SERPINB13, SERPINE1, SERPINI2, SH2D6, SPG7, SPSB2, SPSB4, STARD10, TRAF1, TRAF2, TRAF3, TRAF4, TRPA1, VCP, XIAP, ZNF711
